Paper: PMC13796122
Source: Rummagene, which extracts columns of genes from supplementary tables. Genes are given as human symbols even where the study used another organism, and not in the table's order.

Column: Table3.xlsx-Table_S2-Supplementary_Table_S2_Gene_sets_for_inflammatory_response_and_ECM_remodeling_and_their_sources
Genes (475): ABCA1 ACKR3 ACVR1B ACVR2A ACVRL1 ADAM17 ADRM1 AKT1 AKT2 AKT3 ATF2 ATP2B1 BCL2 BCL2A1 BCL2L1 BCL3 BCL6 BIRC2 BIRC3 BLNK BMP2 BST2 BTG2 CASP3 CASP8 CBL CCL1 CCL11 CCL13 CCL14 CCL15 CCL16 CCL17 CCL18 CCL19 CCL2 CCL20 CCL21 CCL22 CCL23 CCL24 CCL25 CCL26 CCL27 CCL28 CCL3 CCL3L1 CCL3L3 CCL4 CCL4L1 CCL4L2 CCL5 CCL7 CCL8 CCND1 CCR1 CCR10 CCR2 CCR3 CCR4 CCR5 CCR6 CCR7 CCR8 CCR9 CCRL2 CD14 CD27 CD36 CD4 CD40 CD40LG CD44 CD69 CD70 CD80 CD86 CDC42 CDKN1A CEBPB CEBPD CFLAR CHUK CISH CLCF1 CNTF CNTFR CREB1 CRK CRKL CRLF2 CSF1 CSF1R CSF2 CSF2RA CSF2RB CSF3 CSF3R CSH1 CSH2 CSHL1 CTF1 CX3CL1 CX3CR1 CXCL1 CXCL10 CXCL11 CXCL12 CXCL13 CXCL14 CXCL16 CXCL2 CXCL3 CXCL5 CXCL6 CXCL8 CXCL9 CXCR1 CXCR2 CXCR3 CXCR4 CXCR5 CXCR6 CYLD DUSP4 EBI3 EDA EDA2R EDAR EDARADD EDN1 EGR1 EIF2AK2 EPO EPOR F3 FADD FAS FASLG FOS FOSB FOSL1 FOXO3 FPR1 GADD45A GADD45B GCH1 GH1 GH2 GHR GNAI3 GPR183 GRB2 GSK3B HBEGF HCK HIF1A HMOX1 HRAS HSP90AA1 HSP90B1 ICAM1 ICOSLG IFIH1 IFIT2 IFITM1 IFNA1 IFNA10 IFNA13 IFNA14 IFNA16 IFNA17 IFNA2 IFNA21 IFNA4 IFNA5 IFNA6 IFNA7 IFNA8 IFNAR1 IFNAR2 IFNB1 IFNE IFNG IFNGR1 IFNGR2 IFNK IFNL1 IFNL2 IFNL3 IFNLR1 IFNW1 IKBKB IKBKE IKBKG IL10 IL10RA IL10RB IL11 IL11RA IL12A IL12B IL12RB1 IL12RB2 IL13 IL13RA1 IL13RA2 IL15 IL15RA IL16 IL17A IL17B IL17C IL17D IL17F IL17RA IL17RB IL17RC IL17RE IL18 IL18R1 IL18RAP IL19 IL1A IL1B IL1R1 IL1R2 IL1RAP IL1RN IL2 IL20 IL20RA IL20RB IL21 IL21R IL22 IL22RA1 IL22RA2 IL23A IL23R IL24 IL25 IL26 IL27 IL27RA IL2RA IL2RB IL2RG IL3 IL31 IL31RA IL32 IL33 IL33R IL34 IL36A IL36B IL36G IL36R IL36RN IL37 IL38 IL3RA IL4 IL4R IL5 IL5RA IL6 IL6R IL6ST IL7 IL7R IL9 IL9R INHBA INHBE IRAK1 IRAK2 IRAK4 IRF1 IRF3 IRF5 IRF7 IRF9 IRS2 ITGB3 JAG1 JAK1 JAK2 JAK3 JUN JUNB KLF6 KRAS LBP LCK LCN2 LDLR LEP LEPR LIF LIFR LTA LTB LTBR LY96 LYN MAP2K1 MAP2K3 MAP2K4 MAP2K6 MAP2K7 MAP3K14 MAP3K7 MAP3K8 MAPK1 MAPK10 MAPK11 MAPK12 MAPK13 MAPK14 MAPK3 MAPK7 MAPK8 MAPK9 MCL1 MMP1 MMP14 MMP3 MMP9 MPL MXD1 MYC MYD88 NAMPT NFKB1 NFKB2 NFKBIA NFKBIB NOD2 NRAS OLR1 OSM OSMR P3R3URF-PIK3R3 PDE4B PF4 PF4V1 PIAS1 PIAS4 PIK3CA PIK3CB PIK3CD PIK3R1 PIK3R2 PIK3R3 PIK3R5 PIM1 PLAU PLAUR PLCG1 PLCG2 PPBP PRKACA PRKCB PRKCD PRL PRLR PTAFR PTGER4 PTGS2 PTK2B PTPN1 PTPN11 PTPN2 PTPN6 PTPRE RAC1 RAF1 RAP1B RELA RELB RIGI RIPK1 RIPK2 RPS6KA5 SELE SERPINB2 SERPINE1 SHC1 SMAD3 SOCS1 SOCS2 SOCS3 SOCS5 SOCS6 SOD2 SOS1 SOS2 SPHK1 SQSTM1 SRC STAM2 STAT1 STAT2 STAT3 STAT4 STAT5A STAT5B STAT6 SYK TAB1 TAB2 TAB3 TBK1 TGFB1 THPO TICAM1 TICAM2 TIMP1 TIRAP TLR1 TLR2 TLR3 TLR4 TNF TNFAIP3 TNFAIP6 TNFRSF11A TNFRSF11B TNFRSF12A TNFRSF13B TNFRSF13C TNFRSF14 TNFRSF17 TNFRSF18 TNFRSF1A TNFRSF1B TNFRSF21 TNFRSF25 TNFRSF4 TNFRSF6B TNFRSF8 TNFRSF9 TNFSF10 TNFSF11 TNFSF12 TNFSF13 TNFSF13B TNFSF14 TNFSF15 TNFSF18 TNFSF4 TNFSF8 TNFSF9 TNIP2 TOLLIP TRADD TRAF1 TRAF2 TRAF3 TRAF5 TRAF6 TRIM25 TSLP TUBB2A TYK2 UBE2I VAV1 VCAM1 VEGFA XCL1 XCL2 XCR1 XIAP

Column: Table3.xlsx-Table_S2-Unnamed_1
Genes (302): ACTA2 ACTB ACTG1 ACTN1 ACTN4 ACVR1 ADAM12 ADAMTS14 ADAMTS2 ADAMTS3 AGRN AKT1 AKT2 AKT3 APC ARHGAP35 BCAR1 BGN BMP1 BMP2 BMP4 BMP7 BMPR1A BMPR2 BRAF BUB1B-PAK6 CAPN2 CD151 CD44 CD47 CDC42 CDH1 CHAD COL10A1 COL11A1 COL11A2 COL12A1 COL13A1 COL14A1 COL15A1 COL16A1 COL17A1 COL18A1 COL19A1 COL1A1 COL1A2 COL20A1 COL21A1 COL22A1 COL23A1 COL24A1 COL25A1 COL26A1 COL27A1 COL28A1 COL2A1 COL3A1 COL4A1 COL4A2 COL4A3 COL4A4 COL4A5 COL4A6 COL5A1 COL5A2 COL5A3 COL6A1 COL6A2 COL6A3 COL6A5 COL6A6 COL7A1 COL8A1 COL8A2 COL9A1 COL9A2 COL9A3 COLGALT1 COLGALT2 COMP CRK CRKL CRTAP CTNNB1 CTSB CTSL CTSS CTSV CXCL12 DAG1 DCN DIAPH1 DMP1 DOCK1 DSPP DST EFEMP2 EGF EGFR ELN EMP3 FBLN1 FBLN2 FBLN5 FBN1 FBN2 FGF2 FLNA FMOD FN1 FURIN GDF5 GREM1 HDAC1 HRAS HSPG2 HTRA1 IBSP ID1 ID2 ID3 INHBA ITGA1 ITGA10 ITGA11 ITGA2 ITGA2B ITGA3 ITGA4 ITGA5 ITGA6 ITGA7 ITGA8 ITGA9 ITGAD ITGAE ITGAL ITGAM ITGAV ITGAX ITGB1 ITGB2 ITGB3 ITGB4 ITGB5 ITGB6 ITGB7 ITGB8 JUN KDR LAMA1 LAMA2 LAMA3 LAMA4 LAMA5 LAMB1 LAMB2 LAMB3 LAMB4 LAMC1 LAMC2 LAMC3 LEFTY2 LOX LOXL1 LOXL2 LOXL3 LOXL4 LTBP1 LTBP2 LUM MAP2K1 MAPK1 MAPK3 MATN3 MFAP5 MMP1 MMP13 MMP14 MMP2 MMP20 MMP3 MMP7 MMP9 MYL10 MYL11 MYL12A MYL12B MYL2 MYL5 MYL7 MYL9 MYLK MYLK2 MYLK3 MYLK4 NID2 NOG P3H1 P3H2 P3H3 P3R3URF-PIK3R3 P4HA1 P4HA2 P4HA3 P4HB PAK1 PAK2 PAK3 PAK4 PAK5 PAK6 PCOLCE PCOLCE2 PDGFA PDGFB PDGFC PDGFD PDGFRA PDGFRB PFN2 PIK3CA PIK3CB PIK3CD PIK3R1 PIK3R2 PIK3R3 PIP5K1A PIP5K1B PIP5K1C PLEC PLOD1 PLOD2 PLOD3 PMEPA1 PPIB PPP1CA PPP1CB PPP1CC PPP1R12A PPP1R12B PPP1R12C PRKCA PRSS2 PTK2 PXDN PXN RAC1 RAC2 RAC3 RAF1 RELN RHOA ROCK1 ROCK2 SDC1 SDC4 SERPINE1 SERPINH1 SGCB SGCD SGCG SKI SKIL SMAD1 SMAD3 SMAD6 SMAD7 SMURF1 SMURF2 SNTB1 SOS1 SOS2 SPARC SPP1 SRC TGFB1 TGFB2 TGFB3 TGFBR1 TGIF1 THBS1 THBS2 THBS3 THBS4 TIMP1 TLL1 TLL2 TNC TNN TNR TNXB VAV1 VAV2 VAV3 VCAM1 VCL VEGFA VEGFC VTN VWF XIAP

Column: Table5.xlsx-Table_S4-Supplementary_Table_S4_Primer_sequences_used_for_RT-qPCR
Genes (7): ACTA2 CD86 COL1A1 GAPDH IL1B TNF VCAN
